Source: Rummagene, which extracts columns of genes from supplementary tables. Genes are given as human symbols even where the study used another organism, and not in the table's order.

Genes (12): ACTA2, B2M, CCN1, CCN2, CDH2, COL1A1, COL1A2, COL6A1, COL6A2, COL6A3, FN1, PDPN
Column: 13046_2025_3496_MOESM1_ESM.docx-0-Gene

Paper: PMC12372361
